Paper: PMC12887239
Source: Rummagene, which extracts columns of genes from supplementary tables. Genes are given as human symbols even where the study used another organism, and not in the table's order.

Column: JAH3-14-e042774-s001.pdf-0-Gene_Name
Genes (10): TOMM20, SDHB, UQCRC2, MT-CO1, NPPA, NRF1, ATP5F1A, TFAM, NPPB, OPA1
